Gene lists read by software from the paper's tables and supplementary files (Rummagene). Names were converted to human gene symbols, whatever the organism studied; row order is not kept.

Genes (6): KDM4C, KDM4B, KDM4A, KDM4D, SETDB1, KDM4E
Column: fonc-09-00705.nxml--Therapeutic_target
Caption: Originally, Chaetocin 1 (Figure 2; **Table 2**)  Overview of aAssay as described by Eskeland et al. (137) bAlphaLISA assay detecting H3K9 methylationSUV39H1/2G9aGLPSETDB1KDM4A KDM4EKDM4AKDM4BKDM4CKDM4EKDM4D

Paper: PMC6687838
